Paper: PMC9937787
Source: Rummagene, which extracts columns of genes from supplementary tables. Genes are given as human symbols even where the study used another organism, and not in the table's order.

Column: Table_1.DOCX-2-
Caption: cohort definition and the list of diseases excluded from the current analysis is in **Supplementary Figure S1**  Click here for additional data file
Genes (5): PRB1 POMT1 SDS GNE CFI
